Paper: PMC9309433 (part 1 of 3)
Gene lists read by software from the paper's tables and supplementary files (Rummagene). Names were converted to human gene symbols, whatever the organism studied; row order is not kept.

Column: Table1.XLSX-VD_overlap_gene_list-Gene; Table1.XLSX-Overlap_genes_FPKM-Gene; Table1.XLSX-sh2_DiffExp-Gene; Table1.XLSX-sh1_DiffExp-Gene; Table1.XLSX-sh2_vs_sh1_comparison-Gene; and 6 more
Caption: Click here for additional data file
Genes (2261): AARS1, AASS, ABCA13, ABCA8, ABCD3, ABCD4, ABCE1, ABCG1, ABHD17C, ABHD4, ABLIM2, ABRACL, ACAA2, ACAD11, ACBD4, ACCS, ACD, ACIN1, ACOT4, ACSF2, ACSF3, ACSL3, ACTB, ACTC1, ACTG1, ACTG2, ACTMAP, ACTN1, ACTN4, ACTR1A, ACVR1, ACY1, ADAM10, ADAM19, ADAM9, ADAMTS10, ADAMTS14, ADAMTS15, ADAMTS8, ADARB2, ADCK1, ADCK2, ADGRA3, ADGRD1, ADGRG1, ADGRG2, ADGRG6, ADGRL2, ADI1, ADM2, ADO, ADPRM, AEN, AFF3, AFG2B, AGAP1, AHNAK2, AHSA1, AIF1L, AIMP2, AIRIM, AJUBA, AKAP8, AKIP1, AKNA, AKR1C3, ALDH3A1, ALDH3A2, ALDH3B1, ALDOC, ALOX5AP, ALPI, ALPL, AMBP, AMD1, AMDHD2, AMIGO1, AMIGO2, AMMECR1L, ANKMY1, ANKMY2, ANKRD1, ANKRD12, ANKRD29, ANKRD53, ANLN, ANO10, ANO2, ANPEP, ANXA1, ANXA8, ANXA8L1, AOX1, AP1G2, AP1S3, AP3M2, AP3S2, AP5M1, APAF1, APBB3, APC, APEX1, APLP1, APOBEC3B, AQP1, AR, ARC, AREL1, ARF1, ARF4, ARFGEF3, ARFRP1, ARHGAP21, ARHGAP29, ARHGAP39, ARHGAP5, ARHGEF16, ARHGEF19, ARHGEF2, ARID3A, ARL1, ARL4C, ARL5A, ARL6IP5, ARLN, ARMC1, ARMCX2, ARMH3, ARNT2, ARPC1A, ARPC5, ARPIN, ARPIN-AP3S2, ARRDC1, ARRDC4, ARSA, ARSK, ARTN, ASB13, ASNS, ASPHD2, ASPM, ASS1, ATAD3A, ATF3, ATG4A, ATP10D, ATP13A3, ATP1B3, ATP2A3, ATP5F1E, ATP5MC1, ATP5MC3, ATP5MF, ATP5MK, ATP5PF, ATP6V0A1, ATP6V0A2, ATP6V0D1, ATP6V0E1, ATP6V1D, ATP6V1E2, ATP6V1G1, ATP8B3, ATPSCKMT, ATXN2L, AUNIP, AURKA, AVL9, AVPI1, AXL, AZIN2, B3GNT2, B4GAT1, B9D1, BAG3, BATF3, BBLN, BBS1, BBS10, BBS9, BBX, BCAM, BCAR3, BCAS4, BCAT1, BCCIP, BCL3, BCLAF1, BEGAIN, BEST1, BET1L, BEX2, BGN, BHLHE40, BICD2, BICDL1, BIVM-ERCC5, BLM, BLTP1, BLTP3A, BMAL1, BMP2, BMP4, BNIP1, BNIP2, BNIP3, BOD1L1, BOLA1, BPGM, BPNT2, BRCA1, BRD8, BRF2, BRMS1L, BRPF3, BRSK1, BRWD3, BTBD7, BTG2, BTN3A1, BTN3A2, BTN3A3, BZW1, C11orf86, C11orf96, C15orf61, C17orf113, C19orf25, C1D, C1GALT1C1, C1QTNF6, C1orf198, C1orf21, C1orf56, C1orf74, C2CD2L, C2orf42, C4A, C4B, C5AR2, C5orf22, C6orf62, C8orf88, C9orf78, CA9, CACHD1, CACNA1H, CACNA2D1, CACNA2D3, CACNB1, CACNG6, CACYBP, CALCOCO2, CALHM2, CALM1, CALM2, CAMTA2, CAP1, CAPN10, CAPN5, CAPN6, CAPZA1, CAPZA2, CARD10, CARD14, CARNMT1, CARS1, CASP4, CASP8AP2, CASP9, CAST, CASTOR2, CATSPER1, CAVIN1, CAVIN3, CBX3, CBX4, CCDC117, CCDC163, CCDC174, CCDC18, CCDC186, CCDC24, CCDC40, CCDC77, CCDC88A, CCDC88B, CCL2, CCM2, CCNA2, CCNB1, CCNB1IP1, CCND3, CCNE2, CCNG1, CCSAP, CCT3, CD164, CD274, CD2AP, CD82, CD99L2, CDC14A, CDC42, CDC42EP1, CDC42SE1, CDCA2, CDCP1, CDH2, CDK1, CDK20, CDK5RAP3, CDKN1B, CDKN2AIP, CDKN2B, CDKN2C, CDKN3, CDON, CDPF1, CEBPA, CEBPB, CEBPG, CENPC, CENPF, CENPN, CENPQ, CENPS, CENPW, CEP43, CEP55, CEP70, CEP76, CEP95, CEPT1, CERK, CERS1, CERS4, CES3, CETN2, CFAP119, CFAP36, CFAP44, CFB, CGA, CHAC1, CHAF1B, CHD3, CHD5, CHD8, CHD9, CHDH, CHERP, CHIC1, CHKB, CHL1, CHML, CHMP1B, CHMP6, CHPF2, CHRM4, CHRNB1, CHST12, CIAO2A, CIDEC, CIMAP1B, CIMIP2C, CINP, CIRBP, CISD1, CITED4, CKS2, CLBA1, CLCNKB, CLDN12, CLDN7, CLDND2, CLIC3, CLIP2, CLP1, CLTCL1, CMPK1, CMTM7, CNGB1, CNIH2, CNKSR3, CNN2, CNOT7, CNPPD1, CNTNAP1, COIL, COL15A1, COL18A1, COL4A2, COL4A3, COL4A4, COL6A1, COLGALT2, COMMD10, COMMD8, COMTD1, COPS2, CORO1A, COX16, COX19, COX6B1, COX7A2, COX7B, COXFA4, CPA4, CPLANE1, CPLANE2, CPM, CPNE3, CPSF6, CPZ, CRACR2B, CRCP, CREB3L2, CREB5, CREBL2, CRELD1, CRIP2, CRIPT, CRISPLD2, CROT, CRTC3, CRYZ, CSF1R, CSNK1G2, CSNK2A2, CSRNP1, CSTF3, CTDSPL, CTDSPL2, CTH, CTNNBIP1, CTNND1, CTPS1, CTR9, CTSB, CUL3, CUL5, CUX2, CXCL16, CXCL2, CXCL3, CXXC5, CYB5D2, CYCS, CYFIP2, CYP11A1, CYP2B6, CYREN, CYSLTR2, D2HGDH, DAAM1, DAPK2, DAZAP2, DBF4, DBI, DBN1, DCAF6, DCBLD1, DCBLD2, DCLK2, DCN, DCP2, DCST1, DCTN6, DDB2, DDIT3, DDIT4, DDIT4L, DDR2, DDX17, DDX24, DDX27, DDX39A, DDX3X, DDX47, DDX5, DDX54, DEGS1, DELE1, DENND4C, DENND5B, DEPDC1, DEPDC1B, DERA, DET1, DGKQ, DGKZ, DHCR7, DHRS11, DHRS13, DHRS2, DHX9, DICER1, DIDO1, DIO2, DIPK1B, DKK1, DLG1, DLG4, DLGAP5, DLK2, DLL4, DMBT1, DMBX1, DMWD, DNA2, DNAH17, DNAH5, DNAJA1, DNAJA2, DNAJB1, DNAJB2, DNAJB4, DNAJB5, DNAJB6, DNAJC12, DNAJC17, DNAJC3, DNAL4, DNASE2, DNLZ, DOC2A, DOCK2, DOCK8, DOK1, DOK7, DOP1B, DPH5, DPP7, DPY19L1, DPY30, DPYSL3, DRAP1, DRD5, DSP, DST, DTNA, DTNBP1, DTX4, DUS1L, DUS4L, DUSP1, DUSP15, DUSP5, DUSP6, DUSP8, DVL2, DYNC2H1, DYNC2I1, DYNLL1, DYNLL2, DYRK1B, E2F1, E2F2, ECI2, EDN2, EDNRA, EEF1E1, EEF2KMT, EEFSEC, EFCAB14, EFCAB7, EFEMP2, EFNA1, EFR3A, EFTUD2, EGFL7, EGFR, EGLN2, EGR1, EHBP1L1, EHHADH, EI24, EIF1AX, EIF2S1, EIF3C, EIF3G, EIF4A2, EIF4B, EIF4E, EIF4E2, EIF4EBP1, EIF4G2, ELAC1, ELF3, ELF4, ELFN1, ELK3, ELOA, ELOVL1, ELOVL6, EMC2, EML2, ENC1, ENDOV, ENKD1, ENTPD4, ENTPD7, ENY2, EOGT, EPAS1, EPB41L3, EPB41L4A, EPHB2, EPM2AIP1, EPPK1, EPRS1, EPS8L2, ERCC6, ERCC6L, ERCC6L2, ERFE, ERG28, ERGIC2, ERH, ERLEC1, ERN1, ESPNL, ESS2, ETNK1, ETNPPL, ETV4, EVA1B, EVA1C, EVI5, EVI5L, EVPLL, EXOC5, EXOSC1, EXTL2, F11R, F2RL1, FAABTP, FADS3, FAHD2A, FAHD2B, FAM111B, FAM114A1, FAM120AOS, FAM131A, FAM131B, FAM131C, FAM167A, FAM171A1, FAM193B, FAM20B, FAM217B, FAM222A, FAM222B, FAM241B, FAM24B, FAM32A, FAM3C, FAM43B, FAM53A, FAM78A, FAM81A, FAM86B1, FAM86B2, FAM8A1, FANCE, FASTKD1, FASTKD5, FBF1, FBLN1, FBN2, FBN3, FBXL15, FBXO10, FBXO17, FBXO2, FBXO27, FBXO30, FBXO32, FBXO42, FBXO44, FBXO8, FBXO9, FCMR, FERMT1, FGD1, FGD6, FGF11, FGF2, FGF21, FHL1, FHL2, FIBCD1, FKBP10, FKBP14, FLNC, FLRT1, FLT3LG, FLVCR1, FLYWCH1, FLYWCH2, FMC1, FMN1, FMNL1, FMNL2, FN1, FOS, FOSB, FOSL1, FOXA3, FOXC1, FOXC2, FOXD1, FOXF2, FOXJ2, FOXL1, FOXP1, FOXP4, FOXS1, FRMD8, FSCN1, FSTL3, FTSJ3, FUBP1, FUNDC2, FUT1, FUT8, FUZ, FXR1, G2E3, G3BP1, G3BP2, GAA, GABARAPL1, GADD45A, GALK2, GALNS, GALNT13, GAN, GAREM1, GARRE1, GATAD1, GBE1, GBP5, GCLC, GCNT2, GDA, GDAP1L1, GDF15, GEMIN6, GEN1, GFPT2, GFY, GGACT, GGT1, GIGYF1, GIGYF2, GIPC1, GJC2, GJD3, GLB1L, GLCCI1, GLI1, GLI2, GLP2R, GLS, GLYR1, GMFB, GNA15, GNAI2, GNG10, GNPDA2, GNPTAB, GOLIM4, GOLM2, GON7, GORASP1, GOT1, GPAT3, GPC1, GPER1, GPLD1, GPNMB, GPR137C, GPR183, GPR3, GPR37, GPRC5A, GPRC5B, GPRC5C, GPSM3, GPT2, GRAMD1A, GRAMD2A, GRAPL, GRB10, GREB1L, GREM2, GRN, GRPEL2, GRTP1, GSTO2, GTF2B, GTF2E2, GTF2H5, GTF2IRD1, GTF3C6, GTPBP2, GTSE1, GUSB, H1-0, H1-2, H2AC25, H2AC6, H2AX, H2AZ1, H3-3A, H4C14, H4C15, H6PD, HAGH, HARS1, HAT1, HAUS4, HBS1L, HCN3, HDAC10, HDAC11, HDAC7, HDAC8, HDDC3, HDLBP, HEMK1, HERPUD1, HES4, HES6, HES7, HEXIM1, HGH1, HHAT, HINT2, HIPK2, HIPK3, HIRA, HIRIP3, HMCN1, HMG20B, HMGA2, HMGB3, HMGCL, HMGCS1, HMGN3, HMGN5, HNRNPA1, HNRNPA2B1, HNRNPDL, HNRNPF, HNRNPH1, HNRNPH2, HNRNPM, HOXA7, HOXB7, HOXC11, HOXC9, HOXD9, HPD, HPS4, HRCT1, HRK, HS1BP3, HS6ST3, HSBP1, HSBP1L1, HSD17B14, HSD17B8, HSF2BP, HSP90AA1, HSP90AB1, HSP90B1, HSPA12A, HSPA1A, HSPA1B, HSPA2, HSPA4L, HSPA5, HSPA8, HSPB6, HSPBAP1, HSPD1, HSPE1, HSPH1, HTD2, HTR1D, HTR6, HTRA3, HUNK, HYAL1, IAH1, ICAM5, ID2, IDH1, IDI1, IFIT2, IFRD1, IFT25, IFT46, IGF2BP2, IGFBP3, IGSF10, IK, IKBKB, IKBKE, IL11, IL15RA, IL1R1, IL20RB, IL21R, IL24, IL32, IL6ST, IMP3, INAFM1, INAVA, INCENP, INHBE, INPP5B, INSIG1, INSL4, INTS1, IQCB1, IQCC, IRAK1, IRAK2, IRF2BP2, IRF5, IRF7, ISG20, ITFG2, ITGA11, ITGA2B, ITGA7, ITGB2, ITGB3, ITGB3BP, ITGB4, ITPKB, ITPKC, ITPRID2, ITPRIP, JAG1, JAG2, JKAMP, JMJD7, JOSD1, JPH2, JUN, KAT5, KAT6B, KAT7, KBTBD4, KCND1, KCNG1, KCNH1, KCNH5, KCNIP3, KCNJ11, KCNJ12, KCNJ18, KCNK15, KCNK5, KCNMA1, KCNMB4, KCNQ4, KCTD11, KCTD12, KCTD16, KDELR2, KDM1A, KDM6B, KGD4, KHDC4, KIAA0825, KIAA1586, KIAA1614, KIDINS220, KIF14, KIF20A, KIF20B, KIF21B, KIF23, KIF3A, KIF5B, KIF5C, KIFC1, KIFC2, KIT, KLC3, KLF10, KLF12, KLF15, KLF2, KLF4, KLHDC7B, KLHDC9, KLHL13, KLHL30, KLHL35, KNL1, KNTC1, KPNA2, KPNA3, KREMEN2, KRT10, KRT17, KRT7, KRT8, KRT80, KRT81, KRT83, KRT86, KSR1, KYNU, LAMA4, LAMB2, LAMC3, LAMP3, LAMTOR1, LAMTOR5, LANCL1, LAPTM4A, LARP6, LARP7, LAT2, LBH, LBX2, LCN2, LDAF1, LDHA, LDLR, LFNG, LGR4, LHPP, LHX4, LIAS, LIAT1, LIF, LIG4, LIMS2, LIN9, LMBR1L, LMCD1, LMF1, LMNA, LMNB1, LMO1, LOC110384692, LOX, LOXL3, LOXL4, LPL, LPXN, LRBA, LRFN4, LRP5, LRP8, LRRC32, LRRC56, LRRC59, LRRC75A, LRRC75B, LSM10, LSM3, LSR, LTBP4, LTN1, LTO1, LUC7L3, LUZP2, LYPD3, LYRM9, LYSMD1, M6PR, MACROD1, MAD2L1, MAEA, MAFF, MALL, MAMSTR, MAN1A1, MAN2A2, MANBA, MANBAL, MANEA, MAP2K3, MAP2K5, MAP3K10, MAP3K12, MAP3K8, MAP7, MAPK15, MAPK4, MAPKAP1, MAPRE3, MAPT, MARCHF4, MARCHF9, MARCKS, MBD6, MBOAT2, MBP, MBTD1, MCF2, MCM10, MCM5, MCOLN3, MCRIP1, MCTP2, MCU, MDFI, MDP1, MED10, MED11, MED12L, MED13L, MED22, MED30, MED31, MED7, MEGF8, MEOX1, MESD, MESP1, METAP2, METTL25B, METTL27, METTL6, MFAP1, MFAP2, MFSD12, MGAT5, MGST1, MIA2, MICALL1, MICOS10-NBL1, MID1IP1, MINPP1, MIP, MIS18BP1, MKI67, MKS1, MKX, MLLT1, MLLT3, MLXIPL, MMP15, MMP17, MMP2, MMP24, MN1, MNS1, MOAP1, MOB3B, MOCOS, MORF4L2, MORN1, MORN2, MORN4, MOSPD1, MPC1, MPI, MPPED2, MPRIP, MPZL2, MRC2, MRE11, MRFAP1, MRM1, MRNIP, MRPL13, MRPL16, MRPL42, MRPL44, MRPL47, MRPL50, MRPS14, MRPS22, MRPS28, MRTFB, MSH5, MSL3, MSLN, MSMP, MSN, MST1, MSX1, MT1E, MTERF1, MTF2, MTHFD2, MTMR11, MTR, MUC13, MUTYH, MVB12B, MYBL2, MYCBP, MYL6, MYLK3, MYO15B, MYO18A, MYO1E, MYO5C, MYO6, MYRF, N4BP3, NAA60, NACA, NACAD, NAGA, NAGLU, NAGS, NAPEPLD, NAPRT, NARF, NAT14, NAT9, NATD1, NAXD, NBEAL2, NBPF1, NBPF11, NBPF12, NCAPD2, NCAPH, NCCRP1, NCR3LG1, NDOR1, NDUFA12, NDUFA2, NDUFA5, NDUFA8, NDUFAF2, NDUFB3, NDUFB4, NDUFS4, NDUFS5, NDUFV2, NEDD9, NEIL1, NEK2, NEK7, NEK9, NES, NETO2, NEU4, NEURL2, NFATC4, NFE2L2, NFIL3, NFKBIL1, NFYA, NGEF, NGFR, NHSL1, NIBAN1, NID1, NIPSNAP2, NKTR, NKX2-5, NKX3-2, NME3, NNT, NONO, NOP9, NOSIP, NOXA1, NPAS1, NPHP1, NPIPA3, NPTN, NPTX1, NR1D1, NR1H3, NR2C2AP, NR4A2, NREP, NRG2, NRG4, NRL, NRTN, NSA2, NT5C, NT5DC2, NT5M, NUAK2, NUDC, NUDT17, NUDT18, NUDT8, NUMA1, NUP210, NUP98, NUPR1, NUSAP1, NXPH3, NXT2, NYAP1, OAS3, OASL, OAT, OLFM1, OLFM2, OLR1, OPLAH, OPN3, OR7E24, ORC3, OSBP2, OSBPL6, OSBPL8, OSCAR, OSCP1, OTULINL, OXCT2, OXLD1, P2RX4, P2RY2, P2RY6, P4HA3, PABPC1L, PABPC4, PADI1, PADI3, PALD1, PALMD, PAM, PAN2, PANK3, PANX1, PAPOLA, PAPSS1, PAPSS2, PAQR4, PARD6A, PARP16, PARP3, PARP6, PBK, PBRM1, PBX1, PCDH1, PCDHA12, PCDHAC2, PCED1A, PCED1B, PCK1, PCK2, PCMTD1, PCNA, PCNX2, PCOLCE, PCP4, PCSK1, PCYOX1L, PDCD1LG2, PDCL, PDCL3, PDE3A, PDE3B, PDE4DIP, PDGFA, PDGFB, PDGFRB, PDHB, PDK3, PDK4, PDLIM7, PDRG1, PDSS1, PDX1, PEA15, PEAR1, PEBP1, PEDS1, PER2, PET100, PEX11G, PEX39, PFDN4, PFDN5, PFDN6, PGAM1, PGGHG, PGM3, PGRMC1, PHAF1, PHB1, PHC2, PHF21B, PHLDA1, PHTF2, PHYKPL, PI16, PIAS1, PID1, PIEZO1, PIEZO2, PIGH, PIGQ, PIGV, PIK3R1, PIK3R3, PIM1, PIM2, PIMREG, PIN4, PIP5K1B, PIP5KL1, PIWIL3, PJA1, PJA2, PKD2, PKM, PKMYT1, PKP1, PKP3, PLA2G4A, PLAC8, PLAU, PLCL2, PLD4, PLD6, PLEKHA1, PLEKHA3, PLEKHA5, PLEKHB2, PLEKHG2, PLEKHG3, PLEKHG4, PLEKHG4B, PLEKHH3, PLIN3, PLK3, PLK4, PLXNA1, PLXNA2, PMAIP1, PMEL, PML, PMM1, PNN, PNPLA3, PNPLA6, PNRC2, PODNL1, POLA2, POLD4, POLH, POLL, POLQ, POLR2B, POLR2F, POLR2K, POLR3C, POMP, POP1, POU3F2, PPCDC, PPHLN1, PPIP5K2, PPME1, PPOX, PPP1R10, PPP1R15A, PPP1R2, PPP1R35, PPP1R3C, PPP1R3F, PPP2CA, PPP2R1A, PRAME, PRDM10, PRDX1, PRDX3, PRELID3A, PREPL, PRH1, PRICKLE4, PRKAB1, PRKAR1B, PRKAR2A, PRKCH, PRKCZ, PRKX, PROS1, PROSER2, PRP4K, PRPF3, PRPF38A, PRPF40B, PRR16, PRR22, PRR3, PRR36, PRR5L, PRSS16, PRUNE2, PSD4, PSEN2, PSMA2, PSMA3, PSMA4, PSMB1, PSMB2, PSMC1, PSMC3IP, PSMC6, PSMD1, PSMD10, PSMG3, PSPH, PTBP2, PTEN, PTGER1, PTGES, PTGES3, PTGS2, PTK6, PTK7, PTMA, PTP4A3, PTPN11, PTPN3, PTPRB, PTPRQ, PTRH2, PTTG1, PTX3, PXK, PXYLP1, R3HCC1L, R3HDM4, RAB11A, RAB15, RAB18, RAB1A, RAB22A, RAB2A, RAB32, RAB3A, RAB3B, RAB40A, RAB40B, RAB42, RAB4A, RAB5B, RAB6B, RAB8A, RABGGTB, RAD52, RAE1, RAET1E, RANGRF, RAP1GAP, RAP1GAP2, RAP2A, RAPGEF2, RAPGEF3, RAPH1, RARA, RARS1, RASA2, RASA4B, RASGEF1B, RASGRP1, RASSF1, RASSF2, RASSF5, RB1, RBBP8NL, RBIS, RBL2, RBM12, RBM12B, RBM14, RBM15, RBM19, RBM20, RBM38, RBM47, RBM8A, RBMX, RBMXL1, RBPMS2, RBX1, RCCD1, RCN3, RCOR2, RECQL5, REEP1, REEP2, RENBP, REPS2, REV3L, REXO1, REXO2, RFC2, RFNG, RFTN1, RGL1, RGL3, RGP1, RGS14, RGS2, RHBDD2, RHBDF1, RHBDF2, RHOB, RHOBTB1, RHOD, RHOT1, RHOV, RHPN1, RIBC2, RIC1, RIMS4, RIPK1, RMC1, RMDN2, RMDN3, RMND5B, RNF11, RNF121, RNF166, RNF182, RNF208, RNF215, RNF223, RNF41, ROBO1, ROBO3, ROM1, ROR2, RP2, RP9, RPA3, RPE65, RPF1, RPL17, RPL17-C18orf32, RPL22, RPL23A, RPL24, RPL34, RPL36A-HNRNPH2, RPL36AL, RPL6, RPL7, RPS24, RPS27L, RPS6KA2, RPS6KA3, RRAGA, RRBP1, RRP1B, RSPH3, RSPO3, RSRC1, RSRP1, RSU1, RTL8B, RTL8C, RTRAF, RUNX1, RUNX2, RUNX3, RUSF1, S100P, SACK1B, SACK1D, SACK1G, SACS, SAFB, SAFB2, SALL4, SAMD11, SAMD14, SAMD15, SAMD5, SAMD9, SAT1, SAT2, SBF1, SBNO1, SC5D, SCG5, SCN4A, SCNN1D, SCRN2, SCUBE1, SDC4, SDHC, SDK1, SDR42E1, SDSL, SEC14L2, SEC24C, SEC24D, SEC61B, SEC61G, SEM1, SEMA3C, SENP2, SEPTIN1, SEPTIN7, SERPINB8, SERPINE1, SERPINI1, SESN1, SESN2, SESN3, SETD4, SF3B6, SFPQ, SFT2D1, SGMS2, SGO2, SGPP1, SGSM3, SH2D2A, SH2D3A, SH2D5, SH2D6, SH3BP1, SH3BP2, SH3GL1, SH3GL2, SH3PXD2A, SH3RF2, SH3TC1, SHISA3, SHISA4, SHISAL1, SHMT2, SHROOM3, SHTN1, SIK1, SIK2, SIL1, SIRAL2, SIRPA, SIX5, SKA2, SKP1, SKP2, SLAIN2, SLBP, SLC16A5, SLC16A6, SLC17A5, SLC1A1, SLC22A23, SLC25A11, SLC25A12, SLC25A25, SLC25A4, SLC25A44, SLC25A45, SLC29A2, SLC2A12, SLC2A3, SLC2A5, SLC2A8, SLC33A2, SLC35F2, SLC35F3, SLC35G2, SLC39A11, SLC39A14, SLC43A1, SLC44A2, SLC48A1, SLC49A4, SLC4A3, SLC4A5, SLC50A1, SLC5A3, SLC67A1, SLC7A2, SLC7A6, SLC9A5, SLC9A8, SLC9B2, SLF1, SLFN12, SLFN5, SLIRP, SLITRK4, SMAD6, SMARCA1, SMARCA2, SMCO4, SMG8, SMG9, SMIM10, SMIM14, SMIM30, SMOX, SMPDL3A, SMTN, SMURF2, SMYD4, SNCA, SND1, SNIP1, SNRNP27, SNRNP70, SNRPA1, SNRPB2, SNRPD1, SNRPD3, SNRPE, SNRPF, SNRPG, SNTB1, SNX25, SNX29, SNX3, SNX4, SNX7, SOCS3, SOD1, SOWAHD, SOX12, SOX17, SPACA9, SPAG4, SPAG5, SPATA7, SPC25, SPCS3, SPECC1L, SPEF1, SPINK5, SPINK6, SPIRE2, SPMIP4, SPRED3, SPRY2, SPRY4, SPTB, SPTSSA, SQLE, SRC, SRGN, SRPX2, SRRM1, SRRM2, SRRT, SRSF1, SRSF10, SRSF2, SRSF3, SRSF4, SRSF5, SRSF6, SRSF7, SSB, SSC4D, SSC5D, SSH2, SSR2, SST, ST3GAL1, STAC2, STAG3, STAMBPL1, STARD8, STAT5A, STAT5B, STC2, STIP1, STK26, STK32B, STK38, STMN1, STOML1, STON1, STOX2, STPG1, STRA6, STX16, STX17, STXBP2, STXBP4, STYXL1, SUB1, SUCO, SULF2, SUMF2, SUMO1, SUMO2, SUOX, SURF1, SUSD2, SV2B, SYCE1L, SYCE2, SYF2, SYNE1, SYNGAP1, SYT12, SYTL5, TAB1, TAGLN, TANGO2, TAP2, TARDBP, TBC1D1, TBC1D13, TBC1D14, TBC1D17, TBC1D30, TBC1D3C, TBC1D4, TBC1D9, TBCA, TBK1, TBL1X, TBX2, TBX3, TCEA2, TCEAL8, TCEAL9, TCERG1, TCP11L2, TECPR1, TEF, TENT5B, TEX264, TFAP2C, TFB2M, TGFBI, TGFBR3, TGFBR3L, TGIF2, THBS3, THRAP3, THTPA, THY1, TICAM2, TIGD3, TIMM17A, TIMM21, TIMM23B, TIMM9, TIMP4, TINAGL1, TIPARP, TK2, TLCD2, TLCD3B, TLNRD1, TLR4, TM2D2, TM4SF1, TMBIM6, TMC6, TMCC2, TMCO4, TMED5, TMED7, TMED7-TICAM2, TMEM102, TMEM106B, TMEM116, TMEM117, TMEM123, TMEM126A, TMEM129, TMEM135, TMEM140, TMEM141, TMEM14A, TMEM14B, TMEM150A, TMEM167A, TMEM184A, TMEM190, TMEM198, TMEM205, TMEM216, TMEM225B, TMEM231, TMEM238, TMEM243, TMEM248, TMEM268, TMEM35B, TMEM37, TMEM42, TMEM59L, TMEM63A, TMEM79, TMEM8B, TMPRSS3, TMSB10, TMSB4X, TMT1A, TMTC1, TMTC3, TMX3, TNFAIP3, TNFRSF10D, TNFSF13, TNFSF9, TNNC1, TNS2, TOB1, TOP2B, TOP3A, TOR2A, TP53I13, TPGS1, TPM3, TPM4, TPPP, TPPP3, TPRG1L, TPRKB, TPST2, TPX2, TRA2A, TRA2B, TRAF2, TRAF4, TRANK1, TRAPPC1, TRIB3, TRIM34, TRIM39, TRIM45, TRIM5, TRIM54, TRIM62, TRIM66, TRIM68, TRIML2, TRMT10A, TRMT10B, TRMT10C, TRPC4, TRPM4, TRPS1, TRUB2, TSC22D3, TSC22D4, TSHZ2, TSLIG3A, TSN, TSPAN31, TSPAN33, TSPYL1, TSPYL2, TSR1, TSSK6, TSTD1, TSTD2, TTC1, TTC14, TTC17, TTC39A, TTC7A, TTF1, TTK, TTPAL, TTYH3, TUBA1B, TUBA1C, TUBB, TUBB3, TUBB4A, TUBB4B, TUBB6, TUBE1, TULP4, TWF1, TXN, TXNDC16, TXNIP, TXNL4B, U2AF1, U2AF1L4, U2SURP, UAP1, UAP1L1, UBAP2L, UBASH3B, UBB, UBE2N, UBE2V1, UBE2V2, UBE3C, UBE4B, UBN1, UBXN11, UCHL3, UCHL5, UCK1, UEVLD, UFC1, UFL1, UFSP1, UGDH, UGP2, UHMK1, ULBP1, UNC119B, UNC5B, UPP1, UQCC4, UQCRB, URB1, USH1C, USP2, USP20, USP30, USP36, USP43, USP46, USP9X, UTP11, UTP3, UTRN, UXS1, VAMP3, VANGL1, VASH2, VAX2, VBP1, VCL, VCP, VEGFA, VGF, VGLL3, VIM, VIPR1, VIT, VMAC, VPS13A, VPS36, VPS37D, VPS53, VPS54, VPS9D1, VTA1, WASF3, WBP11, WDR25, WDR31, WDR33, WDR37, WDR45, WDR47, WDR6, WFDC1, WFS1, WHR1, WHRN, WNT10B, WNT2B, WNT3, WNT9A, WTIP, WWP1, XBP1, XRCC3, YBX1, YBX3, YJU2B, YOD1, YTHDF3, YWHAE, ZBTB20, ZBTB38, ZBTB47, ZBTB7A, ZC3H8, ZCCHC17, ZCCHC8, ZDHHC18, ZDHHC20, ZFAND3, ZFP41, ZFTA, ZFYVE19, ZIC2, ZMAT2, ZMIZ2, ZMYM4, ZMYND10, ZMYND15, ZNF133, ZNF134, ZNF140, ZNF143, ZNF184, ZNF185, ZNF19, ZNF224, ZNF267, ZNF276, ZNF277, ZNF311, ZNF316, ZNF319, ZNF341, ZNF362, ZNF391, ZNF410, ZNF416, ZNF419, ZNF430, ZNF467, ZNF469, ZNF473, ZNF48, ZNF480, ZNF488, ZNF512, ZNF521, ZNF525, ZNF584, ZNF614, ZNF621, ZNF623, ZNF644, ZNF652, ZNF675, ZNF688, ZNF703, ZNF714, ZNF747, ZNF76, ZNF764, ZNF771, ZNF783, ZNF804A, ZNF821, ZNF837, ZNF839, ZNF853, ZNF862, ZNF875, ZNF92, ZNHIT2, ZNRF2, ZRANB2, ZSCAN29, ZSCAN5A

Column: Table1.XLSX-sh2_vs_sh1_comparison-Gene_3
Caption: Click here for additional data file
Genes (897): AASS, ABCD3, ABCE1, ABHD17C, ABRACL, ACAA2, ACIN1, ACTB, ACTC1, ACTG1, ACTN1, ACTN4, ACTR1A, ADAM10, ADAM9, ADGRA3, ADGRL2, ADI1, AFG2B, AGAP1, AHNAK2, AHSA1, AKAP8, AKR1C3, ALDH3A2, AMD1, ANKRD12, ANLN, ANO10, ANXA1, ANXA8, ANXA8L1, AOX1, AP5M1, APAF1, APC, APEX1, APOBEC3B, AR, AREL1, ARF1, ARF4, ARFGEF3, ARHGAP29, ARHGAP5, ARL1, ARL5A, ARL6IP5, ARLN, ARNT2, ARPC1A, ARPC5, ASPM, ATG4A, ATP10D, ATP13A3, ATP5F1E, ATP5MC1, ATP5MC3, ATP5MF, ATP5MK, ATP5PF, ATP6V0A1, ATP6V0D1, ATP6V0E1, ATP6V1D, ATP6V1G1, ATPSCKMT, AURKA, B4GAT1, BAG3, BCCIP, BCLAF1, BICD2, BICDL1, BLTP1, BNIP2, BNIP3, BPGM, BPNT2, BRD8, BRMS1L, BRWD3, BTBD7, BTG2, BTN3A1, BTN3A2, BTN3A3, C1D, C1GALT1C1, C1orf21, C6orf62, C8orf88, C9orf78, CACNA2D1, CACNA2D3, CACYBP, CALM1, CALM2, CAP1, CAPN10, CAPZA1, CAPZA2, CARNMT1, CASP4, CASTOR2, CAVIN1, CAVIN3, CBX3, CCDC117, CCDC18, CCDC186, CCDC77, CCDC88A, CCL2, CCNA2, CCNB1, CCNE2, CCNG1, CCSAP, CCT3, CD164, CD2AP, CDC42, CDCA2, CDK1, CDKN1B, CDKN2C, CDKN3, CDON, CENPC, CENPF, CENPN, CENPQ, CENPS, CENPW, CEP43, CEP55, CEP70, CEP76, CERK, CETN2, CFAP44, CHD3, CHD8, CHERP, CHIC1, CHML, CHPF2, CHST12, CIAO2A, CINP, CISD1, CKS2, CLDN12, CLIC3, CLP1, CMPK1, CNOT7, COIL, COMMD10, COMMD8, COPS2, COX16, COX6B1, COX7A2, COX7B, COXFA4, CPA4, CPSF6, CREB5, CRIPT, CROT, CRYZ, CSTF3, CTDSPL, CTNND1, CTR9, CUL3, CUL5, CXXC5, CYCS, DAAM1, DAZAP2, DBF4, DBI, DCAF6, DCBLD2, DCP2, DCTN6, DDX17, DDX24, DDX27, DDX39A, DDX3X, DDX47, DDX5, DDX54, DEGS1, DEPDC1, DEPDC1B, DHCR7, DHX9, DICER1, DIDO1, DIO2, DKK1, DLG1, DLGAP5, DNA2, DNAH5, DNAJA1, DNAJA2, DNAJB1, DNAJB4, DNAJB5, DNAJB6, DOC2A, DPY19L1, DPY30, DPYSL3, DST, DTX4, DYNLL1, DYRK1B, EDN2, EEF1E1, EFCAB14, EFCAB7, EFR3A, EFTUD2, EHBP1L1, EI24, EIF1AX, EIF2S1, EIF3C, EIF3G, EIF4A2, EIF4B, EIF4E, EIF4E2, ELK3, ELOA, ELOVL6, EMC2, ENTPD4, ENTPD7, ENY2, EOGT, EPB41L4A, EPM2AIP1, EPPK1, ERCC6, ERCC6L, ERCC6L2, ERG28, ERGIC2, ERH, ERLEC1, ESS2, ETNK1, EVI5, EXOC5, EXTL2, FAABTP, FAM111B, FAM114A1, FAM20B, FAM217B, FAM222A, FAM222B, FAM32A, FAM3C, FAM43B, FAM78A, FAM81A, FASTKD1, FASTKD5, FBN2, FBXO8, FBXO9, FGD6, FKBP14, FLVCR1, FMNL2, FSCN1, FTSJ3, FUBP1, FUNDC2, FUT8, FXR1, G2E3, G3BP1, G3BP2, GAN, GAREM1, GBE1, GCLC, GCNT2, GEMIN6, GEN1, GIGYF2, GLCCI1, GLS, GLYR1, GMFB, GNAI2, GNG10, GNPDA2, GNPTAB, GOLIM4, GPER1, GPLD1, GPR137C, GPRC5A, GPRC5B, GREB1L, GTF2B, GTF2E2, GTF2H5, GTF3C6, GTSE1, H2AZ1, H3-3A, HARS1, HAT1, HBS1L, HDAC8, HDLBP, HEXIM1, HIPK3, HIRA, HMG20B, HMGB3, HMGCS1, HMGN3, HMGN5, HNRNPA1, HNRNPA2B1, HNRNPDL, HNRNPF, HNRNPH1, HNRNPH2, HNRNPM, HOXA7, HOXB7, HOXC9, HS6ST3, HSBP1, HSP90AA1, HSP90AB1, HSPA12A, HSPA1A, HSPA1B, HSPA2, HSPA4L, HSPA5, HSPA8, HSPE1, HSPH1, ID2, IDH1, IDI1, IFT25, IK, IL6ST, IMP3, INCENP, INSIG1, INTS1, ITGB3BP, JKAMP, KBTBD4, KCNH5, KCNMB4, KDELR2, KDM1A, KGD4, KHDC4, KIAA1586, KIF14, KIF20A, KIF20B, KIF23, KIF3A, KIF5B, KIFC1, KLF12, KNL1, KPNA2, KPNA3, KRT17, KRT8, LAMTOR5, LAPTM4A, LARP7, LDHA, LDLR, LFNG, LGR4, LIG4, LIN9, LMNA, LMNB1, LRP5, LRP8, LRRC59, LSM3, LTN1, LUC7L3, M6PR, MAD2L1, MAEA, MAN1A1, MANEA, MAP3K8, MAPKAP1, MAPT, MARCKS, MBOAT2, MBTD1, MCM10, MCM5, MCU, MED11, MED31, MED7, MEGF8, MESD, METAP2, MFAP1, MGAT5, MGST1, MINPP1, MIS18BP1, MKI67, MLLT3, MMP15, MORF4L2, MORN2, MPC1, MPRIP, MRFAP1, MRPL13, MRPL16, MRPL42, MRPL44, MRPL47, MRPL50, MRPS14, MRPS22, MRPS28, MSL3, MSN, MSX1, MT1E, MTERF1, MTF2, MUC13, MYCBP, MYL6, MYO1E, NACA, NACAD, NAPEPLD, NARF, NBEAL2, NCAPD2, NCAPH, NDUFA12, NDUFA2, NDUFA5, NDUFA8, NDUFAF2, NDUFB3, NDUFB4, NDUFS4, NDUFS5, NDUFV2, NEK2, NEK7, NES, NETO2, NFYA, NKTR, NONO, NOP9, NOSIP, NPHP1, NPTN, NREP, NRG4, NSA2, NT5DC2, NUDC, NUMA1, NUP98, NUSAP1, NXT2, OAS3, OAT, OLR1, OPN3, ORC3, OSBPL8, OTULINL, PABPC4, PAM, PANK3, PANX1, PAPOLA, PAPSS1, PAPSS2, PBK, PBRM1, PCMTD1, PCNA, PDCD1LG2, PDCL, PDCL3, PDE3B, PDE4DIP, PDHB, PDSS1, PEBP1, PEDS1, PET100, PFDN4, PFDN5, PFDN6, PGAM1, PGM3, PGRMC1, PHAF1, PHB1, PHTF2, PIAS1, PIEZO1, PIEZO2, PIK3R1, PIK3R3, PIM2, PIMREG, PIN4, PJA1, PKD2, PKM, PLAC8, PLEKHA1, PLEKHA3, PLIN3, PLK4, PML, PNN, PNPLA6, PNRC2, POLH, POLQ, POLR2B, POLR2F, POLR2K, POMP, POP1, PPHLN1, PPIP5K2, PPP1R10, PPP2CA, PPP2R1A, PRAME, PRDM10, PRDX1, PRDX3, PRKAR2A, PRKX, PROS1, PRP4K, PRPF3, PRPF38A, PSD4, PSMA2, PSMA3, PSMA4, PSMB1, PSMB2, PSMC1, PSMC6, PSMD1, PSMD10, PTBP2, PTEN, PTGES, PTGES3, PTMA, PTPN11, PTPN3, PTPRB, PTRH2, PTTG1, RAB11A, RAB18, RAB1A, RAB22A, RAB2A, RAB3A, RAB40B, RAB4A, RAB5B, RAB6B, RAB8A, RABGGTB, RAP2A, RAPGEF2, RARS1, RASA2, RASSF5, RBIS, RBM12, RBM12B, RBM14, RBM15, RBM19, RBM8A, RBMX, RBMXL1, RBX1, REEP1, REV3L, REXO2, RGL1, RHOBTB1, RIC1, RIPK1, RMDN2, RNF11, RP2, RPA3, RPF1, RPL17, RPL17-C18orf32, RPL22, RPL23A, RPL24, RPL34, RPL36A-HNRNPH2, RPL36AL, RPL6, RPL7, RPS24, RPS27L, RPS6KA2, RRAGA, RRBP1, RRP1B, RSRC1, RSRP1, RSU1, RTL8B, RTL8C, RTRAF, SACK1D, SACS, SAFB, SAFB2, SAMD9, SBF1, SBNO1, SC5D, SDHC, SEC24C, SEC24D, SEC61B, SEC61G, SEM1, SENP2, SEPTIN7, SERPINB8, SESN1, SESN3, SF3B6, SFPQ, SFT2D1, SGMS2, SGO2, SH3PXD2A, SKA2, SKP1, SKP2, SLAIN2, SLBP, SLC17A5, SLC1A1, SLC25A12, SLC25A4, SLC5A3, SLC7A6, SLC9B2, SLFN12, SLIRP, SLITRK4, SMARCA2, SMG8, SMIM30, SMPDL3A, SMTN, SMURF2, SND1, SNIP1, SNRNP27, SNRNP70, SNRPA1, SNRPB2, SNRPD1, SNRPD3, SNRPE, SNRPF, SNRPG, SNX25, SNX3, SNX4, SNX7, SOD1, SPAG5, SPC25, SPCS3, SPINK6, SQLE, SRGN, SRRM1, SRRM2, SRRT, SRSF1, SRSF10, SRSF2, SRSF3, SRSF4, SRSF5, SRSF6, SRSF7, SSB, SSH2, SSR2, STIP1, STK38, STMN1, STXBP4, SUB1, SUCO, SUMO1, SUMO2, SUOX, SYF2, TARDBP, TBC1D1, TBC1D14, TBC1D17, TBC1D4, TBC1D9, TBCA, TBK1, TBL1X, TCEAL8, TCEAL9, TCERG1, TENT5B, TFB2M, THRAP3, TIMM17A, TIMM21, TLR4, TM2D2, TMBIM6, TMED5, TMED7, TMED7-TICAM2, TMEM102, TMEM117, TMEM123, TMEM126A, TMEM14A, TMEM14B, TMEM167A, TMEM243, TMEM248, TMSB10, TMSB4X, TMT1A, TMTC1, TMTC3, TNFRSF10D, TNFSF9, TOP2B, TPGS1, TPM3, TPM4, TPRG1L, TPRKB, TPST2, TPX2, TRA2A, TRA2B, TRANK1, TRAPPC1, TRIM34, TRIM5, TRIM54, TRMT10A, TRMT10C, TRUB2, TSLIG3A, TSPYL1, TSPYL2, TSR1, TTC1, TTC14, TTF1, TTK, TTYH3, TUBA1B, TUBA1C, TUBB, TUBB3, TUBB4A, TUBB4B, TUBB6, TULP4, TWF1, TXN, U2AF1, U2SURP, UAP1, UBAP2L, UBASH3B, UBB, UBE2N, UBE2V1, UBE2V2, UBE3C, UBE4B, UBN1, UCHL3, UFC1, UGDH, UGP2, UHMK1, UQCRB, USP46, UTP11, UTP3, UTRN, UXS1, VAMP3, VANGL1, VASH2, VBP1, VCL, VCP, VGLL3, VIM, VPS13A, VPS36, VPS53, VPS54, VTA1, WBP11, WDR33, WDR37, WDR6, WFS1, WWP1, YBX1, YBX3, YOD1, YTHDF3, YWHAE, ZBTB7A, ZCCHC17, ZMAT2, ZNF143, ZNF224, ZNF267, ZNF341, ZNF430, ZNF480, ZNF488, ZNF512, ZNF525, ZNF614, ZNF644, ZNF652, ZNF675, ZNF714, ZNF771, ZNF804A, ZNF92, ZNRF2, ZRANB2, ZSCAN5A
